Source: Rummagene, which extracts columns of genes from supplementary tables. Genes are given as human symbols even where the study used another organism, and not in the table's order.

Genes (48): SMYD4, KMT5C, KMT2A, SUV39H1, PRDM6, PRDM10, SETD1B, KMT2E, SETDB2, MECOM, EZH1, SETD3, SETD4, SETD5, PRDM4, SETD7, SUV39H2, PRDM8, EHMT2, NSD3, SETD6, PRDM7, DOT1L, NSD2, PRDM1, KMT5A, ASH1L, PRDM15, SMYD1, PRDM2, EHMT1, NSD1, PRDM16, PRDM14, PRDM13, SETDB1, SMYD5, KMT2C, EZH2, SMYD2, PRDM12, SETD1A, SMYD3, KMT5B, PRDM5, SETMAR, PRDM11, SETD2
Column: peerj-07-6396-s003.xlsx-Sheet1-Unnamed_0
Caption: SETD8, DOT1L, and SETD1B were significantly lower (P < 0.001) in ccRCC (Fig. 2; **Table S2**)  Detailed information of expression levels of the 46 HMTs.Expression of 46 HMTs and their detailed clustering analysis  Click here for additional data file

Paper: PMC6368835
